Source: Rummagene, which extracts columns of genes from supplementary tables. Genes are given as human symbols even where the study used another organism, and not in the table's order.

Genes (10): APOE, MTTP, PNPLA3, GCKR, MBOAT7, TM6SF2, FTO, MTARC1, TOR1B, GPAM
Column: 12933_2025_3011_MOESM1_ESM.docx-1-Gene_annotation

Genes (12): CCL2, IL2RB, CD244, IL10, CCL13, CDCP1, LTA, AXIN1, TNFRSF11B, IL18, CXCL5, S100A12
Column: 12933_2025_3011_MOESM1_ESM.docx-2-Proteins

Paper: PMC12659286
